Source: Rummagene, which extracts columns of genes from supplementary tables. Genes are given as human symbols even where the study used another organism, and not in the table's order.

Genes (111): ACADL, ADAMTS3, AKR1D1, ALDH3A2, ALG1, ANKRD10, BTBD3, C1orf54, C4A, C4B, CAPNS1, CCDC106, CCDC12, CCDC71, CDSN, CFAP184, CIDEC, COQ10A, CTRB1, CTRB2, CYP2U1, DCN, DNA2, DRC12, EEF1D, ERCC4, EYA1, FKBP8, GAK, GNB1L, GNPTG, GP1BA, GRAMD1A, GRINA, GRSF1, HSD17B10, IL20RB, IRF6, JAG2, KLK11, KRT1, KRT10, KRT16, KRT2, KRT3, KRT77, KRTAP10-1, KRTAP10-4, KRTAP10-5, KRTAP10-8, KRTAP17-1, KRTAP19-1, KRTAP19-7, KRTAP20-1, KRTAP5-9, LORICRIN, LZTS1, MATN1, MEX3C, MIDN, MMRN2, MOG, MPL, MRS2, MT4, NHLRC4, NRXN1, OLR1, OR6N2, PADI6, PARP2, PAX8, PCDHA10, PHACTR1, PIK3R5, PPP2R5E, PTRH1, R3HCC1, RBM12B, RGS6, RNF157, S100G, SBK3, SCGB3A1, SNCG, SRCAP, SUSD2, SUSD3, SYAP1, TBC1D24, TBC1D9B, TDP2, TEPSIN, TIMP3, TREX1, TRPT1, TSPAN9, TXLNB, UBQLN2, VAPB, VEGFB, VSTM5, WNK1, XIAP, ZC3H6, ZNF470, ZNF79, ZNF814, ZNF83, ZNF90, ZNF99
Column: 12915_2022_1427_MOESM2_ESM.xlsx-Supplementary_Table_2_Positive-Supplementary_Table_2_Positively_selected_genes_and_their_mutation_tolerance_in_humans_according_to_gnomAD
Caption: the quality of genome assemblies. We compared the Nile rat to the genomes of 4**1**  Additional file 2: Supplementary Table 1. TOGA status of 18430 ancestral placental mammal genes in muroid rodent genome assemblies. Supplementary Table 2. Positively selected genes and their mutation tolerance in humans according to gnomAD

Paper: PMC9641963
